Source: Rummagene, which extracts columns of genes from supplementary tables. Genes are given as human symbols even where the study used another organism, and not in the table's order.

Genes (7): CYP2C8, CYP1A2, CYP2C19, CYP2D6, CYP3A4, CYP2C9, CYP2B6
Column: CPDD-14-368-s001.pdf-0-Unnamed_0; CPDD-14-368-s001.pdf-1-Unnamed_0

Paper: PMC12044326
